Paper: PMC13684689 (part 1 of 2)
Source: Rummagene, which extracts columns of genes from supplementary tables. Genes are given as human symbols even where the study used another organism, and not in the table's order.

Column: media-1.xlsx-Table_S1C_i-Supplementary_Table_1C_i_--_Plasma_proteins_that_differed_significantly_between_the_Low_BMI_and_Normal_BMI_cohorts_limma_with_empirical_Bayes_moderation
Genes (816): FGD2, C11orf52, LEP, TENT4B, GNAQ, TC2N, MALSU1, PSTPIP2, PCNA, CLTC, CTPS1, L3MBTL1, SEC14L1, RNASE10, ZNF10, MDH1B, CD79B, INHBC, SFRP5, NPVF, TEX28, KCNAB3, CENPW, ABHD12B, ARL15, KAT14, NAALADL1, COX7A1, SORCS2, SLC35G2, TRMO, SEPTIN6, RIT2, KHSRP, MCTS1, PHETA1, SYNCRIP, F9, DDIT4, CDH15, GAA, CAMK1G, RUFY1, EHD2, FHL3, STAP2, PSMB4, SPRN, PRSS27, PPID, PRKCG, NMI, DMWD, TIGD6, COA8, DDX47, GBP2, COMMD5, FTCD, CLPSL2, SHMT1, PRG4, LTF, KCNE2, CES1, FUBP3, MOB3B, NDC80, IL36A, GNB2, LCN9, SPA17, CELA3A, PRSS22, ASAP2, TRAPPC5, SSTR2, DNMT3L, DUSP14, SCAMP3, VPREB1, RPL27, EGF, NPPB, BMAL1, CD14, RECK, PLAT, GLRX3, DCPS, RERG, CENPT, MAP3K15, SYTL4, BPIFA3, CENPV, IFT74, KRT6C, PPL, BMP5, OPLAH, TRMT112, PRC1, GEM, FKBP1B, HS3ST5, RTL5, TPT1, MMP24, MPV17L2, C8orf74, CCDC120, ABLIM2, SULT1A3, LIF, MTX2, FBLN5, G0S2, SEPTIN14, FLOT1, TPST1, FLOT2, CDKL5, UVSSA, FAM20A, AP3S2, CORO1B, JAK3, NEU1, ADH1A, FUT1, TRMT11, HES5, OLFML3, SPRR3, CASQ1, NECTIN3, CLEC2D, CNRIP1, AKR1C4, C5orf46, LIPG, GSDMD, GDF2, GP2, SDR39U1, HNRNPD, EFNA1, EEF2K, GALE, YWHAH, RASSF8, C3, INTS15, OXCT1, TPM1, XPO5, GBP7, ADAMTS3, LRRC58, FOS, MTARC1, RTCA, PPARGC1A, LIMK1, HIF1AN, LANCL1, POLR2J, C1D, ZMYND10, ITGB3, CFD, PRLH, SYN1, ZCRB1, HNRNPAB, MRPL33, BRAF, FUOM, CORO6, SLC39A5, FKBPL, TMEM151A, TRH, DNAAF11, DUS1L, SSH3, PTGIS, GALP, SUPT3H, CYP2D6, RAB3D, TRIM26, ZPLD1, PDE6H, NOX1, USP14, PHF11, NAB1, TWSG1, FLNA, CDC42BPB, DMKN, FXYD2, PLG, SMAD2, NUBP2, RB1, MED9, NOX4, CNPY4, RBP5, ATP6V0C, PCBP2, GDA, RFPL4A, KRT73, GAGE6, ZNF264, COL5A2, ENOX2, CT45A1, SMCO3, ASIP, CAPN11, WIPF3, JPH3, TTC1, TCAIM, ENPP7, SLFN5, GRIA4, COPS4, GPR68, HMGCS1, ARHGAP36, BRD7, WASF2, DBF4B, NCOA3, PHKA2, ENO2, ERCC8, GMPPA, UBE2D3, PNMA3, MYL6, PI15, SELENOT, FAHD2A, KLHL31, NECTIN1, CRYZ, TCEAL5, FAH, EP300, STX10, SLC14A1, RNF8, CCDC88C, PRPSAP2, ALDH2, GAPT, ADCYAP1, MAGEB1, MAP6D1, ADPRM, HMGB4, JAKMIP3, UQCRC1, SPATA20, PKM, APOD, DARS1, ATG14, ACTA1, PROC, GATAD1, MAMDC2, CORO1A, PRCP, CCPG1, RPP25L, C6orf62, RACK1, TMCO2, ANGPTL1, MAD2L1BP, PMPCA, AMH, TRAF5, CPM, CD96, TMEM11, SCPEP1, ERP29, BHMT, RLN2, LMCD1, SERAC1, CDK11B, SEC31B, NDRG4, LTA4H, BMP4, UGT3A1, ALDH1A1, VAT1, ITPA, JPH2, MTFP1, PCK2, ACAT1, PGM3, POLR1F, SLFN11, CSNK1E, TAF1, GSTA2, WWP1, INAVA, TPSG1, TRAPPC13, SULT1A1, PWWP2B, NIF3L1, FAAH, GNAI2, HINT2, FAAP20, KASH5, EVA1C, ST6GALNAC1, LRRN1, ATP5MF, SULT1C2, IL17F, RPS6KA2, TMEM35A, ARL13B, CHRNA1, ZNF566, SIRT2, CFAP126, CD5, GUCY1B1, DDX5, IDH1, NUAK1, UCK2, PCBD1, C9orf152, FKRP, NT5E, PMEPA1, CCT6A, DOCK5, FAM24B, TMCC3, PSTPIP1, CYP2C9, LYSMD4, PCDHB2, ADORA2A, ARL11, PPARG, SAR1B, TNFSF14, SDF2, GCG, GOLGA6L22, GCK, VEPH1, PUDP, FN1, EGR2, RNPEP, THRA, PCDHGC3, SERPINB3, NXPH1, UBL3, UTS2R, MSANTD3, TMEM163, GSTT2, MYL9, ZBTB10, DPP3, ITPRID2, GMPR, CTAG2, CYP3A4, VWA3A, PROM1, FAM162B, F10, NUP62CL, RS1, CD59, NKX2-5, ABCB5, EHD4, GMPS, C4A, CARD19, SOCS5, MED21, GAPDH, BNIPL, FH, WNT3A, THAP8, TIMM23, AIMP1, ASRGL1, CHMP2B, ITPKA, TXLNA, MOB1A, LRRN4CL, PRDM4, ACTR5, MAPKAPK2, NDUFB11, TSSC4, MINAR1, ADH1C, CXorf38, DMD, DPP4, C1QTNF2, ERBB3, CDC42BPA, IBSP, SLC7A11, METTL27, GNA13, CACNA2D2, CREG2, CIAPIN1, COL15A1, GPD1, ARL6, HMBS, KMT2C, FGG, S100A9, HSD17B7, MAP2K5, ACYP2, NRBP2, APOBEC4, SERF2, SORD, COTL1, SMURF2, MRPL17, MASP1, CEP63, MGLL, ATAD2, KCNK4, CES2, FOXN2, SERTAD3, GPC1, LRRC40, PPIB, PDE4D, UGDH, SPAST, SYT17, MRPS34, C1orf162, FAM89B, NRROS, NDUFS4, MAP4K3, SRRT, HCAR2, HECW2, PCDHB10, ARPC1B, FHL2, KRT8, MAEA, CRIP1, DDX53, MEP1B, SALL4, RARS1, GBA1, PGP, MIMS1, TBC1D22B, ARHGAP8, DDX6, PKN3, FXYD4, POLR1G, FABP3, ATP6V0D2, INKA2, MPP3, BMP6, PNMA6A, SPACDR, ZNF19, TCL1B, SMCO2, SLC25A27, IL5, PRAMEF19, NDNF, TRIM68, PKLR, PCBP1, CDH23, GNA11, SATB1, MDM4, ADAMTS16, TCEAL1, CRY1, CTBP2, PKD1, OSBPL2, ZBTB44, SPSB4, ACSM4, TP53, RBM3, SIGLEC12, CRIM1, SHBG, STX18, ABCA3, SHISAL2B, RTL10, ESPN, RGPD8, CCDC90B, ALB, MLF1, CASS4, PMM2, CUEDC2, ATF1, C17orf78, CRYL1, RAB8B, SAMD3, MRRF, RAB4B, ISYNA1, NPR1, POLR3C, DEF6, SNRPD2, SCRN2, AQP3, STARD10, DNAJC3, STX5, DERL2, RHBDD1, HOXC9, CISD1, FN3K, CCN5, UPP1, TEKT2, NPM1, ST3GAL5, SLC25A42, ASL, UNC45A, PGLYRP3, SH2D3C, DKKL1, PAX8, EPM2AIP1, TAFA4, VAV3, LECT2, MIF, SLC39A4, RPL32, CTSC, FMO4, GAGE2B, COXFA4L3, CROCC, RPLP0, SNAP25, NIN, JPT1, TES, DCAF7, LRRC4, CIBAR1, TLX3, GLP1R, CHKB, SOCS6, FGF3, TRAPPC3, ESCO1, LGALS9B, SERGEF, KIAA0232, VSTM5, MADCAM1, PSAT1, PNMA5, VPS33B, NAMPT, PGRMC1, FBXL8, HLA-DOB, POLE3, CCDC57, NLRP4, INHBB, ASCL3, AKR1C1, SCAI, PARP11, SH3YL1, GLTPD2, HNRNPU, PPIAL4D, RAB3C, SPSB1, PELI3, ACBD6, TDO2, SAYSD1, WDR18, LEO1, SMPDL3A, ATP5PF, RNF220, CAVIN1, RASSF4, TLL1, DAND5, LIG3, MSGN1, GABRB2, ACO1, BSPRY, FABP4, DEFA1, ASS1, GBE1, NMD3, PLA2G3, LPCAT4, MUC1, SAR1A, SUCLA2, RPL5, STK32C, CYP27C1, RIDA, BOD1L2, RTN4R, NUP62, NUP54, CCT5, IFNW1, SQSTM1, IL22RA1, CAMSAP2, CAND2, CDH3, DUSP6, ATP1B1, A2M, YKT6, AIRIM, MSC, NCKAP5, SLAMF1, DCP1B, CSH1, RAD51C, MRPS28, FBXO33, CALU, CPA2, PAGE4, NPFF, DCAF16, TMEM182, RXYLT1, SLC5A2, IQCF3, GZMA, ZNF329, MYCT1, NTN4, CABYR, CLDN1, ZNF274, ZNF221, UNKL, KLHL7, SPRY4, TRMT2A, XRCC3, TTC19, RTN4RL1, MTMR14, MYL12A, C9orf72, FBXL4, FNTB, SHC4, NEK7, CDH16, MMP19, NBPF1, PRR5, COPS3, CERS5, RCSD1, ZP4, SCGB2A1, RBM28, BMP1, THAP3, RELT, RPS3, LMAN2, PECR, XPNPEP1, MRPL21, NEDD4L, ETV7, GIP, NTS, PUS10, SLC14A2, CSNK1G3, PLBD1, DAZ4, IL21, SEC11C, DNAJB12, RRP7A, SPTAN1, PARP16, GMEB1, KLC1, IMPA2, USP13, GHR, SEC61B, PPP1R1A, ZNF558, FSTL4, HNRNPH2, ARPP21, PARP1, TIPRL, LRRTM4, LDHA, MEF2D, DNLZ, BDP1, BBS4, IFNA6, CTNS, MAD2L1, TMEM130, HECTD2, KCMF1, DMRTB1, MMP15, SNX33, ECHDC1, SPAG6, ZNF597, CCDC88B, ATG101, ALKAL1, TMPRSS5, UFC1, PFN2, C1QBP, DCUN1D1, KHK, PPM1H, C21orf91, TMEM270, NEURL4, MAT2A, DNAJC14, TMEM268, DEFB103A, GUCY1A2, STXBP3, KIF1A, POP7, LSMEM1, REM1, PSG1, ZBTB34, PLEKHM1, NARF, FTMT, KANK1, ASGR1

Column: media-1.xlsx-Table_S1C_ii-Supplementary_Table_1C_ii_--_Plasma_proteins_that_were_significantly_associated_with_BMI_Significance_Analysis_of_Microarrays_SAM
Genes (2414): DLST, SMIM9, C1QTNF2, PRKRA, CARNMT1, PARK7, LEFTY2, FTO, LRRN1, DDI2, LILRB2, RGN, PIWIL1, CASP14, EIF3M, PCDHB5, POLR1G, PRR20E, ERCC6L, CDH15, AQP3, TEX28, CPA2, MAP2K1, DERL2, CSTF2, ACTA1, LGALS3, CD70, CSF3R, OLFML3, RAB25, VEGFD, SYTL1, PFN2, SLC16A13, TSG101, ESS2, DRC3, NME3, NPHS2, RPIA, PRKCE, PTGS1, DCAF7, BIRC5, SEPTIN2, NDUFB4, PAFAH1B2, CSTB, ANKRD37, TRAPPC13, PLSCR5, CIAPIN1, LILRB3, MMP19, UBXN6, UBE2D2, SULT1A1, DCN, TBX21, AP4B1, NIT2, DAPK3, EDAR, SELENOT, SEPTIN7, CDC34, ARHGAP8, MTHFD1, STC1, SCARF2, DCXR, CSNK1G3, MTFP1, CCL27, MYG1, PLA2G3, OPCML, DPH7, MEF2D, DGKD, DMRTB1, EEPD1, GIPC2, UGT2A1, STK10, MAT2A, WAPL, COA8, PDP1, USP38, KPNA6, TRPV1, TRAF5, TESK2, MEP1B, TPM1, CYP2C9, SLA, GLG1, MBD1, NEK11, ZC3H11D, POU6F2, RGS3, CDC42BPA, TCAIM, PRR3, RACK1, GMPR, DNAJC4, ARSG, OPRPN, PCBD1, ITPA, C11orf52, BLOC1S5, HNF4A, IGDCC3, HES6, PLCG1, ANXA7, OXLD1, TRIM68, C8G, KNG1, NDNF, GJA1, C1orf162, SCHIP1, NDUFA5, DLG2, CD58, ZNF784, IDI1, SCRN2, SLC25A42, UBAP1L, WFDC3, RNF122, NTRK2, UTP3, RABEP1, KLK13, RAP1A, SPAM1, SEC23B, SYT17, STX10, RPS6KA2, CAPZA2, TBX5, SDC3, MCM3AP, HMGB4, DBF4B, TYW5, UQCC5, TCEAL8, TMEM270, DEFA3, TNMD, MAP6D1, CASP3, HDGFL3, ITPRID2, SLAMF1, ASL, KAT2A, UMODL1, GRPEL1, SSH3, NUMB, TRIM54, TRRAP, CCL4L1, EFNA1, ADH1A, NEK6, COQ10B, JTB, RRM2, BMP7, FOS, DSG3, HNRNPH2, AKR1C1, BRAF, ATP2A3, C9orf152, DYNLRB1, TOMM34, STK39, GOLGA6L22, RRP7A, IFNL4, ADH4, HLA-A, LRRTM4, TMPRSS11D, C6orf62, CBR3, PLA2R1, CXorf38, NDUFB11, FAM171A2, ATP5MF, MOB3C, DKK2, YBX2, LYZL2, ATAD2, SLC39A5, NOSIP, CNOT3, BPIFB1, GAS2, GOLPH3, BAG6, PPP2R1A, CYP27C1, RPN1, STMN3, UTP11, RLIG1, LRP1B, PXDN, WDR91, KPNA5, FLG, PCBP2, TRIB2, TMEM231, MED30, CYFIP2, HSPA8, NRROS, RARS1, PFKFB1, GJB3, FLOT1, PIR, ADPRS, ILF3, FOXO4, TCEAL9, SH2B3, ASCC1, ZNF280A, CLPSL1, PLAAT2, MTRF1L, BACH2, PTGR3, DNAJB1, SELENOS, HIF3A, STARD10, PIK3AP1, HP, PAFAH1B3, GEMIN7, CTNNBIP1, FBN1, NLRP10, NDC80, AHCYL2, COL15A1, BPIFA3, SSB, OCIAD1, POLR1D, SGF29, ALAS2, POP7, UTRN, SERPINF2, CHMP2A, AGO2, MMP16, HERC5, CDV3, LDB1, MOB3B, DNAJA1, ISYNA1, REG1A, PSMC1, RAB21, REM1, NSL1, TIMM23, ACYP2, UBE2V2, PEX14, GPSM1, MMP9, PAGE4, NME4, CFD, COL13A1, MVP, NCF2, ARL14EP, CCDC120, PRNP, OSBPL2, EDA2R, GTF2A2, CTAG2, CD1D, KRTCAP3, IQCF1, GSDMD, MBIP, SERPINB3, KLHL36, CHTF8, RBM3, UTS2R, ARHGAP1, RRBP1, BST2, PIK3CG, GIMAP7, C3, ART4, VAT1, CORO1A, DNAJB4, TSPYL5, RAC3, SCNM1, ODC1, TMEM80, TMPRSS5, SHC1, SYTL4, ESPN, ACTR10, WNT5B, NOX4, NDRG4, BMPR1A, CMPK1, MED9, DMPK, GPATCH3, PARP16, CEP43, HSDL2, RPL26L1, PTGES2, FMO4, MPP2, HEBP1, CRIM1, NMI, RAP1GDS1, KANK4, DAOA, SEC61B, NOP16, COQ9, SLFN5, MEST, SUFU, ECHDC1, VPREB1, MLF1, ETV5, VSIG10L, ASNS, TRIM13, MCTS1, HSD17B7, FAM174A, SIGLEC14, SMOC1, G6PD, MAD1L1, ULK1, RAB5B, BCL2A1, IL1RN, ARHGAP20, STIM1, PRMT1, CEP63, SMAD2, PNLIPRP2, LST1, DECR1, SFRP5, TRIM27, CHRNA1, PTPMT1, POLD4, EIF3J, CAPN11, TAS1R1, ZNF843, MAP2K5, THAP3, UBTD1, TSSK2, NGLY1, CD163, GALK1, LRRC59, PKM, FZD7, FLT1, ADAT3, NMT2, PELI3, CUL2, CACNA2D2, BARD1, B3GALT2, VEGFA, EVPLL, CCL22, TNFRSF13C, CYP2D6, BBS4, ANGPTL6, KASH5, FN1, PPY, LSS, NAGK, PHACTR2, IMMT, AMH, CBX7, CAPZA1, CEBPE, RXYLT1, CD209, S100A9, STRN3, RAB5C, SLC25A13, MAGEA11, APOBEC2, FGD2, RCN3, NUP62, AMIGO1, CTSC, COTL1, TSSC4, BCL2L1, SDHAF1, PDE6H, BPI, TMEM268, WDSUB1, AMHR2, APOBEC4, TMEM52B, CCDC167, ATG14, ADSS2, PITPNA, SKIC8, SLC25A27, PTPN1, TMEM11, NAPA, PSTPIP2, A1CF, TGM7, CDK2, TAFA4, RD3L, IL5, DDAH2, SGTA, MTMR14, NBPF1, PPIE, HTRA1, NUDT2, TAL2, NXN, KRT6C, VPS4A, CRIP1, RANGAP1, LRCH4, GPR101, PDXK, CALCOCO2, UBE2T, RNF135, CCT6A, HEY1, MYH9, BAX, LIPM, CCDC57, PRKCI, MCL1, ANKRA2, UGT2B7, IP6K1, GSR, LYVE1, C19orf44, LRRC37A2, TMIGD2, HIF1A, HOPX, CMTR1, RNASE10, CAMK1G, SLC39A4, ACP1, FAM89B, ERVV-1, COL23A1, CCL2, STK32B, DKKL1, DMRTC2, GCK, CAP2, PPP1R2, PEAR1, ANGPTL1, RAD51C, RTN4R, ARL3, MZF1, HPCA, MAP3K15, LPIN2, GUCY1B1, DDX50, AGFG2, LPCAT4, CNNM3, GMPR2, TNFSF10, MAPK3, ARL6, CDK15, FRG2C, KLC1, LRRC4, AGO1, EPHA8, HSPA1A, SLC50A1, BSG, ZNRD2, SPAST, ITGB3, MTMR6, PFDN4, GNA11, CTRC, TXLNA, IFT22, NUDT15, UBL7, SUMO2, LCP1, EHD4, GAGE2B, PLCL2, CCDC90B, MOB1B, ARRDC5, COPS2, AIRIM, TSPAN12, TPST1, GMPPB, WBP4, NPS, SIRT7, MAPRE1, MINAR1, PIGH, KDM3B, NPVF, TMEM35A, PLSCR3, SH3RF1, KLRB1, TNFSF14, KMT2C, CEMP1, ANOS1, VSTM2A, CRY1, ABHD12, LCK, MRTO4, LCTL, C9orf72, LRFN1, USO1, BMP8B, TMED5, LRATD2, NTS, GTF3A, CDK11B, GNAI2, WDFY1, DCK, MTX2, HMG20A, IPO4, GIMD1, ADGRD1, SAMD12, CXCL1, NACA, PDCD5, BLVRA, WNK1, STRN4, ID1, LANCL1, TP53I3, OMD, RHBDD1, RPS6KB1, TCEA3, ARHGDIA, ASPSCR1, IGFLR1, SNX10, SERF2, CSMD2, ZSWIM7, SYN1, GAPT, POLL, GAA, CTTNBP2NL, CTNNA2, CETN2, RCC1, LILRA2, DUSP19, UBAP2L, SIGMAR1, CSDE1, TTC9, ULBP3, EEF1A1, CLEC4M, RGS21, MAP1LC3B, CDKN2A, DCAF16, GLP1R, LMO4, INSYN2A, IL22RA1, SARM1, HSPA1B, C14orf180, ASRGL1, GDA, KHDC4, KRT80, DEF6, COPB1, SHB, SERPINA11, NCR1, PGP, ZMAT3, IFT74, CNTNAP5, HDHD2, SEMG1, PEX11G, VDR, MARCKS, FHL3, TRIM8, CLN6, PRDX4, GRB2, GALE, SEPTIN10, CD36, C20orf202, PSD3, PCDHGC3, CSNK1D, YAP1, CELA3A, LYG2, L3MBTL2, NPC2, SPINK13, GAN, INPP5D, PSMA6, RPS24, COXFA4L3, ADGRE5, KIF1A, DDX39B, GCGR, OLIG3, CDKL5, UNKL, TULP2, ARHGEF38, SPACA3, NLGN2, ARL8A, GAGE6, ZBTB34, MIIP, ATP1B1, BRD7, LIPT1, BPTF, PIP4K2C, SRSF6, HMGCS1, FABP3, PKN1, GMFG, HNRNPM, POLR3C, KRT16, KLRF1, CSNK2B, ACTN3, C14orf93, MSR1, SPATA20, RASSF8, UGDH, DTD2, NAP1L2, FUOM, RPL26, RBM19, PUF60, TP53RK, METTL18, SALL4, GALNS, SDF2L1, CENPW, BPIFA2, HNRNPAB, PCYOX1L, SULT1B1, PCBP1, CHMP1A, LRRC46, SMR3A, ERP29, DHX29, RBM4B, SLC7A11, SPATA18, DHFR2, CCN5, LRP6, OLR1, IFNAR1, CALML4, RAB23, WASHC3, CPA1, ATG4A, PPP1R16A, MAP3K19, PSMB7, C10orf105, TRAPPC3, LYZL4, KCMF1, HDGF, DNMT3L, FGR, CLECL1, LGALS3BP, ITIH4, CFAP298, EEF2K, GNAS, HNRNPD, RIPK2, FGF9, CHAF1A, LCE3C, TMEM176A, SERAC1, TBPL1, IDH1, KIAA0513, ACO1, AGAP3, VCPIP1, PDCD1LG2, PMPCA, BCL2L10, USP13, FAM241B, AKR1D1, ADH1C, NTPCR, GAD1, SULT1A3, HDAC9, ALDH2, ALPI, DNAAF11, PI15, SDHAF2, GTPBP1, NBL1, DDX6, PDE4C, INHBC, ZNF19, DOK2, SPSB1, GLUD2, NRCAM, TRIO, SPSB4, LZTFL1, TEX35, SUMF2, ARHGAP36, RBM28, RTCA, SH3GL3, PROS1, GMEB1, INIP, FXYD2, GDAP1L1, SNX11, SPACDR, RBM4, LMNB1, HMBS, ITGB1BP2, FBN3, BIRC3, MBNL1, CHN1, TADA2A, ZNHIT3, UCHL5, FTCD, KLRC3, CAT, TLL1, PRSS27, LSMEM1, ZNF329, RPP25L, CCL1, NUDT14, RNF43, OSMR, TSTD1, ABLIM2, SIGLEC12, LRP10, STMN1, INTS15, SNAP25, JAG2, IL18R1, DDX56, UBE2E1, OXSR1, JAK2, S100A8, GZMA, FABP4, PACS2, CFH, HACL1, CRYBB2, SRP14, AHSA1, HDAC3, CPM, FAM20A, DCAF11, MRPS34, ADCYAP1, MRPL18, TMED7, HSCB, PPM1H, PYY, AIDA, NRIP3, RCSD1, TAB1, KLF6, FBXO33, TDO2, PSAT1, IZUMO4, UBN2, ITGA2B, MGA, AMIGO3, CD200, NFATC2, NAA10, ACP6, RGPD8, MIMS1, SH3GLB1, ZNF558, NDUFS4, LACTB2, CCL4, CXCL12, NSG2, RNGTT, RPLP0, SPATA24, COMMD5, H2AC12, CHMP2B, FGG, LIPG, ARL14EPL, RNPEP, PDCD1, GUCY1A2, WFDC10B, HINT2, ERMN, TPRKB, CIPC, CYP2B6, MACROD1, MAGEA3, DMD, UCK2, DIAPH1, AKR7A2, AADAT, ST6GALNAC1, BAGE3, DNAJB6, PPM1F, NPL, RPAIN, MRRF, POLR1C, THRA, LRWD1, KLHL29, MSC, TP53, NETO2, RAD1, SEC63, CRLF2, NAPEPLD, SEPTIN6, EFNA2, GSS, PAFAH1B1, F3, KCNA10, FKBPL, SEC31B, PTOV1, ZNF362, UBQLN4, USP4, GTF2E1, RB1, STAMBPL1, NIN, ZBTB44, FAAH, ZNF627, CLTC, NUP210L, SRRT, H2AC25, IGSF1, IL12RB1, IFIT2, GLO1, INHBB, POMP, ACAT1, COL4A2, PPARGC1A, SERPING1, RAF1, ATF7IP2, ADGRF1, LRSAM1, GC, NEURL4, DNAH11, PDC, AKT1, PPP1R14B, NARF, BHMT, CALB2, SNCG, PHF11, AKT2, CARD9, NUDT5, DNM1L, TRMO, SIGLEC9, ETV4, RXFP1, RPS3, MYL12A, FAHD2A, CAPN1, CUL3, HSPB6, PKN3, TRH, GATAD1, FLT4, FBXO22, IRF3, PRAMEF19, PDSS2, VAPA, TES, MAPK9, ANKRD63, ANGPTL2, PBXIP1, MAGOHB, PIN4, LPA, CERS4, APOBEC3A, PPCS, TNNT2, BMP5, F2, DNAJC17, AKR7A3, RASSF4, GRB10, PDLIM2, SLC6A16, IL23R, SYNCRIP, RARRES2, SNRPD3, ASMT, SKA1, RAB34, CAB39L, CYP4F11, CD14, PCSK9, CREG2, TMEM238, FAAP20, IL18, MPHOSPH6, GABARAPL1, BRME1, GABARAPL2, ERLIN1, HSPH1, PDGFD, CBS, SVEP1, CRYBA2, DPH6, RAB3D, RFPL4A, UBASH3B, CLNK, POLR2M, RSPH14, FSCN1, PSMB4, GBE1, HDAC1, CNEP1R1, TLX3, TIGD6, POLD2, WNT2B, SYCE2, RAB39B, COX7A1, VCP, ARPC1B, IMPA1, ASPA, ABHD3, ANGPTL4, MRPL21, CCDC106, WFIKKN2, PAK4, FAM234B, ACSS3, SNX27, PRDM4, CRH, HNRNPF, GSTA5, KBTBD7, PKDCC, ADSL, PTPN5, MAMDC2, EXOSC1, CRADD, CHST2, SRP54, PPIA, BRPF1, SH3YL1, TCTN2, GBA1, PDIA3, FGF4, STAMBP, PPP6R2, ZSCAN22, SEPTIN14, IPPK, C11orf87, PITX2, FARSA, ATP4B, XPO5, PGRMC1, GRM4, ERCC8, RWDD1, TMEM151A, RPL5, BMPER, ADK, PRKCQ, HAVCR2, CAMK2N2, GOT1L1, FAF2, KPNA4, ARNT2, GNPNAT1, IGFBPL1, TRAPPC5, BSPRY, JPH2, HNRNPU, PCCB, GLUD1, AK1, APOD, CLPB, TFRC, PRKCG, TRMT11, OPN1LW, TGFBI, E2F3, STAP2, FHIT, CHEK2, TMEM143, HPRT1, ADCYAP1R1, SFRP1, IDE, PLA2G12B, PRKG1, CLEC4G, TIPRL, JMY, GMPS, TEX11, TP53I11, GET3, ARL15, IGFBP6, CDC25B, XPC, VAV1, BCO1, ACTR3, RET, TRIM62, PLEKHM1, NDE1, MPZ, CAPRIN1, DDX53, LRRC58, ACTR5, PLA2G2A, TTC19, MASP1, UAP1L1, ADD2, STIP1, SAMD3, PROC, TTC1, JPT2, LIN7A, SELL, MAGEB1, PANX1, NUP62CL, FOSL2, CD5, PCTP, CRYL1, OSBPL1A, ELANE, IFNA16, SUPT3H, DNAJB13, GBP2, PGLYRP4, IRF9, RAB27B, MKRN1, MCF2L, IL10RA, ANTKMT, CORO1B, MAPK10, LTBP2, PGGT1B, GAPDH, XPNPEP1, ABL2, FLOT2, BTC, SPRED2, HS3ST5, WWP1, RERG, PPIAL4D, SPHK1, ARHGAP45, NPFF, CCNI, EP300, SNX15, EPB41L5, SIGLEC11, DLG1, PDE6B, DCP1B, DARS1, HEXB, ADAMTS3, CD99L2, MALSU1, UBE2D4, AGO3, PHF20, HCAR2, WNT16, RANGRF, CELA2A, RAB11FIP1, DMKN, IQCJ-SCHIP1, DAZ4, CES2, PDE7B, DHX8, DNAJC14, METTL27, AP2A2, PIAS3, HSPD1, TPSAB1, CYP11B1, CATIP, KRT20, PRSS35, VBP1, PUDP, PPP1R1A, LRRC45, WDR44, TMCC3, ADGRA2, SND1, GBP7, GCDH, GLTPD2, NETO1, SCCPDH, TUFT1, NCOA3, SDR39U1, CDKN2AIP, FREM2, FH, SUGT1, STAT2, MICOS10, PSMC3, PYGB, GPC6, LOXL1, MOB3A, ARL13B, MAPKAPK2, ALKAL2, PRPSAP2, TAX1BP1, HOXA10, MTG2, TTC9B, RNF220, USP48, TMEM130, CENPV, TIMP3, C17orf78, LYN, TEX13A, CCN6, GRK4, NMRK2, LCE3B, GINS1, TEKT2, DIABLO, RPL32, COPS3, SPATA22, DUSP14, PRDM2, ITFG2, THOC7, GDI2, DNER, MAGIX, ACD, IGFBP5, MMP24, NR1H2, UNC45A, TATDN1, PLAU, ARID3A, SYT2, ARMC8, SERTAD3, NRXN1, BACH1, CDH16, SMPDL3A, DEFA1, CALU, ADGRG1, STXBP3, THRB, FAM24B, TBC1D22B, LRFN5, RUNX1T1, BCAN, IFIT1, DDO, MEOX2, ASAH2, FICD, POFUT4, WNT5A, VSTM5, MIPOL1, GPD1, STAM2, TRUB1, ADPRM, ST8SIA2, GP9, WASF2, SCG5, RWDD4, USP14, NAB1, ADA2, COLEC10, INVS, CCL15, FGF10, MRPL58, CXCL2, CYRIA, CMTM6, SEH1L, BHMT2, MX1, CTNS, GCNT4, RPL37A, EGF, CD96, ADH6, TERF2IP, TMCO2, ETV7, GNL1, CHN2, SULT1E1, BMPR2, TIE1, SPECC1, SH3BGRL3, EHD2, SPAG6, UQCRC1, ZNF207, RIPK1, LDHB, PXK, PEBP1, ZNF10, CCDC169, SEPTIN12, PAAF1, CD74, CORO6, SERF1A, ZNF396, ROBO1, PRPS2, IL16, DNAJB12, POLR1F, NR4A3, SPRY4, CD180, KIAA0232, STOX1, G0S2, ACTN4, COPS4, PTPN11, OXCT1, SOWAHD, RTL10, CDRT15, AGFG1, CYP2W1, EIF1B, TOR1A, ZPLD1, LGR5, TAX1BP3, CHI3L2, FN3K, C5orf46, GRSF1, NCKAP5, KRT15, MEPCE, GALP, PNMA6A, STARD5, SNX33, TSN, ROBO3, SDHB, BPIFA1, SERGEF, PRPSAP1, RPA2, FXYD4, DUS1L, PHPT1, PTPN6, IL2, PCNA, CUL4A, GPR68, LGALS9B, SSTR2, RAB7A, CSPG4, PGRMC2, P2RX2, ZAP70, HGS, OPTC, HERC1, SHC4, KIF22, SEPHS2, CNTN3, CST6, TMEM163, FNTB, FOXI2, SCAMP2, PABPC3, ABCB7, PDE12, KCTD4, FCER1A, SNRPG, NPM1, GSTM1, RCAN1, FUT1, METAP2, CHAC2, UGT3A1, IGFBP1, OLA1, PHETA1, PECR, KPNB1, VEPH1, BICD1, STMN2, NAALADL1, TIRAP, CDH23, MVK, RRP8, RPS6KA3, NCR2, DGKB, SPRR3, LDHA, IL2RG, GABBR2, CLIC1, REXO2, CHGA, RMDN3, EIF1AY, PRDX3, NPR3, RGS10, CYP2R1, FOXN2, ZNF264, SETD3, DNLZ, CUTC, IKBIP, FBLN5, PCK2, MLANA, MRPL14, PPL, PHYHIP, LIPN, TBC1D13, MAEA, TMEM9, NECTIN1, DYNLL2, PTPRU, KCNE2, KCNAB3, DEFB121, CIBAR1, FAHD1, NOG, GNB2, CHAT, NXPH1, CALML3, RBM18, CASTOR1, GCLM, MDH1, CCT8, GLTP, L3HYPDH, TCEA2, AKR1B1, DGCR6, MADCAM1, MSANTD3, FAM110A, SHISAL2B, PHKA2, CST8, ITGB7, FAM162B, EIF5A2, ACER1, MDH1B, PNPLA6, KPNA3, DLX4, RPP25, JUN, PRG4, CFHR5, DEFB136, KCNK4, RNF8, SETMAR, MIB1, LRRC25, CPZ, FKBP3, GLUL, L3MBTL1, VTN, CDCA3, DDIT4, REV1, PRDX1, GUCA1C, MTARC1, EPS8L3, LIFR, PRR16, DHX32, GSTA1, HECTD2, IKBKB, NAV2, SOCS3, ENSA, UPP1, ZNF566, RECK, TPP2, ANO1, GABARAP, HAUS7, TACR1, PDE4D, DKK4, CRKL, AASDHPPT, MDP1, CCPG1, PCDHB8, CAST, TCEAL5, RFK, ARHGEF10, MTA3, LEP, TRAPPC4, CTBP2, POFUT3, SERPINA2, BMP4, NHLRC3, USP10, GABRB2, CHIA, ELK3, ZKSCAN4, AKR1C4, DDX5, FKBP1B, SEC11C, PSMB3, TCN1, OPLAH, EDC3, AGR2, CALHM6, FA2H, CRYZ, ZNF394, ZBTB10, STX6, HTRA3, NT5E, INKA2, ESRP2, SQSTM1, TPM4, MRPL41, SCAI, PTPA, RAB9A, LYSMD4, CCT7, C1orf94, IFNA8, ABCB5, PKD1, SIRT3, LDLRAD4, FBXL4, NR2C2AP, IMPDH2, RANBP3, TTC9C, ERG28, CD63, MRPL17, UCK1, TGM2, RABL2B, TIMM10B, CYP46A1, RLN2, GATM, TAC4, NANS, ACY3, EVA1C, RTL6, SLC14A1, PGM5, FBXW11, LRP2, FCRL3, ZFAND6, NEDD8, SPA17, CIB1, SORD, KLRC1, ENTREP1, CCT5, LURAP1, RHEX, CYP21A2, SLAMF6, CCN2, GCG, LECT2, PGLYRP3, WNK3, DSTN, NKX2-5, FAH, RAB32, ZC3H8, PPARG, HLA-DOB, BID, SCGB3A1, TMEM240, CAPNS2, ARL8B, SEC24C, CKMT1A, EQTN, SEZ6L2, RUMY1, NMD3, XRCC3, SEPHS1, MSGN1, CTF1, ASMTL, RASL12, REG1B, H2AX, DMWD, KHK, KCTD6, CMBL, WNT3A, NEDD4L, CRP, ASIP, LAT, MRPL22, EYS, PSD, PTPRCAP, ZC3H12C, GNA13, APOA1, SPRN, CAPNS1, HNMT, UBC, ATP6V0C, IFT54, ADAM11, ADAR, MAGI3, AKR7L, EXTL1, VAV3, COL3A1, CD79B, PRR13, FMO5, KPNA2, SNX8, PTBP1, BAG2, SGCB, SLC5A2, APOE, CAVIN1, VCL, NECTIN3, FUBP3, CCL5, SPART, CALCR, HMGB1, GSTZ1, KCNF1, IFNA6, CLPSL2, BCL6, PROX2, PANK3, DAB2IP, SCAMP3, RAB6A, FUT9, NAA80, SNCA, TNKS, CMIP, ADIPOQ, INSIG2, TARDBP, UCHL1, SEC14L1, IL21, RELT, EGLN3, ATP5PB, KLC4, LRRC4C, HOXC9, OARD1, YKT6, AKT3, CLIC2, EGR2, IL2RA, ENO2, RAB33A, CFAP126, LZIC, SCRIB, PABPC1, ZFAND1, TAF1, SCIN, CYB5A, TMEM132B, GLRX3, PRDX6, ARMC5, ASAP2, GMDS, THAP8, PRSS8, GSK3A, AP4M1, SGCE, APOF, VSIG2, LMCD1, KLHL17, ADORA2A, PCBD2, CDC42EP4, SULT1C2, SEL1L, SGK2, MRPL10, LEAP2, RIPK3, CD34, SMURF1, AEBP2, SEMA3G, GSTA2, TTC23L, VWA3A, PTK2B, AP1S2, C1orf159, PTGIS, WIPF3, TRMT112, CD80, CABP4, TC2N, BDP1, PIP4K2B, IL3, SLITRK4, PRRT2, SEMA3C, TJAP1, REG3A, AAMDC, PDK2, C1QBP, CT55, SYAP1, TFEB, ZCRB1, TMEM8B, SV2A, ASAH1, SPINK14, ME2, CES3, ARPC2, APOBEC3G, RIDA, NPR1, ITM2A, BOLA1, CSNK1E, DUSP6, C21orf91, PROM1, PSMB10, LIF, ATP5PF, GPX4, SEMA4G, SEMA4F, TPM2, SERPINE1, SELENON, TFPI, FTMT, MYL6, SDCBP, RUFY1, TPRN, ENPEP, HECW2, KIAA0040, MAPKAPK3, MYCT1, ATP13A1, TBCEL, SOX4, COL5A2, JAM2, ARFGAP3, UBE2D3, VPS36, TSC22D3, FBP1, GSTP1, KAT14, KLHL7, SRR, HOXD4, PARP1, ZFP69B, ABT1, RS1, TMEM119, WNT2, RABL6, FASN, SH3GL1, ALDH9A1, PML, GEM, PARP11, CAND2, ATCAY, KCNE5, UROS, SCARA3, TENT4B, KRT73, ZNHIT6, RECQL, F12, HDAC8, MAD2L1, ROM1, LIPF, PCYT1B, PGD, ZMYND10, RETN, MED21, RBBP8NL, CAMSAP2, ZNG1F, GALNT9, BEX2, F5, SPOCK2, ABITRAM, ANKRD29, PDCD6IP, MMP15, PRLH, DPP4, GSK3B, GDF7, PURA, TCEAL1, KPNA1, NEUROG3, FCAR, FGF20, RAI14, MYC, XRCC1, PCSK1, PSG1, JAK3, ZNF597, SCPEP1, SLBP, DDB2, FAM9C, VPS33B, NPPB, PSTPIP1, SDF2, RFX1, TUBG2, NKX2-8, UBE2V1, EIF2B1, SMCO3, SAR1B, MREG, POR, CD3E, HEXIM1, GASK1A, KLHL31, MAD2L1BP, LEO1, TMOD1, FXN, BAMBI, ESCO1, MED20, SOCS6, CBR4, RTL5, SIRT2, TMEM182, KHSRP, VCX2, PRL, KCTD10, PPM1L, RAB5A, PUS10, BMP6, CDH6, DCUN1D1, SUMO3, ZC3H12A, CCL3, SEPTIN4, SECTM1, PGLS, TXNIP, ZNF274, HIF1AN, TLR2, PITPNM1, RGS16, IL1B, PDGFA, HSPBP1, PON3, YES1, RENBP, UVSSA, KANK1, AP3S2, LRRN3, RFXANK, FHL2, KLRK1, HLA-E, UBE4A, FSTL4, PPP2R3A, PAFAH2, CTPS1, PIP, LGALS13, UBE2O, EPM2AIP1, FCN2, SNX16, MMACHC, GLYATL2, GLRX2, QDPR, NCMAP, MST1, PCDHB2, CERS5, NRG1, EOLA1, TPSG1, TMEM87B, LMAN2L, RP9, FAM167B, CLDND2, ASTL, F9, CRNN, UBE2E3, DDX47, SERPINB8, RPE, BMAL1, PSG6, GDF2, UFC1, OSER1, OLFM2, EIF4EBP2, CHMP1B, SERPINH1, FKBP15, LIMK1, VEGFC, HES5, TRAPPC2, CLTA, PNMA3, FUT3, IFT70A, LRRC41, DPP3, EIF4E, INAVA, EIF1AX, ECHDC2, UBFD1, DYNC1LI2, HTR6, DNAJB9, C11orf68, LRRC40, GCH1, CCDC88C, TMA16, WARS1, SEMA3D, BGN, ARHGEF1, STN1, DNAJC3, PDYN, IQCF3, ADAM10, MYRIP, SLC19A3, POLDIP2, AMIGO2, CCDC88B, CDC42, RAB8B, CAMK2D, ZNF175, GAR1, RAB12, BMP1, MKRN2, FSD1, NFATC1, PGR, NUAK1, DGCR2, TNFRSF10D, MMEL1, NEU1, PHF24, NICOL1, TP73, H2BC21, PHOSPHO2, YME1L1, TIGAR, TBC1D24, BROX, C4A, SH2D3C, ANP32B, DENND10, ABHD12B, TTPAL, TRMT2A, TTL, YOD1, TRIM5, PRCP, ENG, TNFSF15, TPT1, ARL11, TRIM26, SAYSD1, GNG5, PITX3, CHD4, KRT8, INSL3, USP11, CD300LF, CES1, CNPY4, RTN4RL1, GLT8D1, UBE3A, PGM3, TTLL12, DVL2, FOXM1, MIF, MPPED2, NISCH, EPS15, MATN3, MYB, ERBB3, WDR18, PKLR, FDPS, TOR1AIP1, PLAC8L1, ENPP7, CDH3, JPH3, RANBP1, SORCS2, JAKMIP3, BAG1, EDNRB, FAM3D, CT45A1, SBDS, ACBD6, SATB1, RDX, GRB14, DYNC1I2, ZP4, ALDH1A1, CCNH, RAB4B, PLEKHF2, SHBG, LY6K, COPS8, MAP3K2, CDKL2, RAPGEF5, CNRIP1, TMED10, C5, DEFB103A, ARPC5L, FOLH1, PMEPA1, HLA-DQB2, RAB6B, C1orf116, SUCLA2, SEPTIN5, SLC35G2, CCDC59, ARPC5, TM4SF20, CR2, NAMPT, SAP18, CAND1, ARMC3, IFNG, LRRK2, FGF8, CYP3A4, ADAT2, PSMA2, KLK6, ADPGK, UGT2B15, CCDC117, CCDC112, PGK2, ERCC6L2, ASGR1, AIM2, NAA50, PSMA5, ABCA3, ACSM4, SHMT1, GRIA4, OLIG1, USP19, SOCS5, MFAP2, GMPPA, MPV17L2, SMARCC1, C6orf58, ITSN2, PSMD7, CHCHD10, RPS25, GNAQ, GRK7, PLEKHM2, IDH2, H2BC26, RBP5, EEF1D, LIG3, SYF2, APLN, CPNE3, HDGFL1, C1D, CDK4, DDX23, ANXA3, NRBP2, PNMA5, MFAP3L, METTL3, ZDHHC12, PXDNL, IL17F, MIEF1, SLFN11, SPINK8, STON1, CDC42BPB, LRIT2, ASS1, CTNNA1, IFNGR2, RRM1, RHOT1, AMOTL2, YIPF2, C1QTNF9, COL18A1, MIF4GD, MEF2C, INPP5E, SEMA4C, MRPL33, LRRN4CL, CCDC9, ITPKA, IGBP1, GTF2A1L, RGS19, CEMIP2, GDF15, KCNJ9, ING1, ZBTB43, CHMP4A, MAPK7, GPC1, ASCL3, GHR, CLDN1, JPT1, CLEC4D, EPN2, CD226, SERPINB13, ZDHHC4, CPNE1, TFF2, TMEM31, FBXO28, PTGR1, UBQLN2
